Paper: PMC12518500
Source: Rummagene, which extracts columns of genes from supplementary tables. Genes are given as human symbols even where the study used another organism, and not in the table's order.

Column: CTM2-15-e70488-s001.xlsx-PCa-Specific_Hypermeth_Genes-gene
Genes (209): ACE, ACP5, ACSF2, ACSS3, ADCY4, AFAP1L1, AKAP19, AKR1B1, ANKRD53, ANXA2, AOX1, APCDD1L, AQP5, ARL4C, ARL9, ASS1, ATP2B4, BMP8B, BTG3, C2CD4B, CAV1, CAVIN3, CCDC169, CCDC181, CCK, CCND2, CD38, CD40, CD44, CDH23, CDIP1, CDKL2, CFAP74, CIBAR1, CLDN10, CLDN5, CLIC6, CLIP4, CLMB, CNN3, COL16A1, COPZ2, CPQ, CRABP2, CRACR2A, CRIP3, CXCL16, CYB5R2, CYBA, CYP11A1, CYP27A1, DBNDD2, DEUP1, DLEC1, DPYS, DRC1, DRC11, DUOX1, DUOXA1, EFEMP1, EFEMP2, EFS, EGFLAM, EMILIN3, ENTPD3, EPB41L3, EPSTI1, EVC2, EYA4, FABP5, FADS2, FAIM2, FBLL1, FBXO30, FHL2, FLRT2, FUT2, GALNT14, GATA3, GATM, GFI1, GFRA3, GIPC2, GNAZ, GPR150, GPR62, GPX3, GPX7, GRHL3, GSTM2, GSTP1, H3C8, HAAO, HAPLN3, HIF3A, HOXA7, HOXB4, HPDL, HS3ST1, HVCN1, ID4, IER3, IGFBP4, IKZF1, INA, IRAK3, ITPRIPL1, JAK3, KANK4, KCNE3, KCNH2, KIT, KL, KLHL21, KRT7, LAYN, LGALS3, LOXL1, LPAR1, LRRC4, LY75, M1AP, MAGI2, MAN1C1, MAP10, MARVELD1, MN1, MOB3B, MT1A, MYLK, NDRG2, NEU1, NID2, NINL, NIPAL4, NRG3, OCA2, OXGR1, PALLD, PCDHGA9, PDGFD, PDPN, PHF11, PIK3CD, PLAAT5, PLBD1, PLEKHH2, PLIN5, PM20D1, PMP22, PON1, PON3, POPDC1, POU2AF3, PROM1, PRR15, PTGS2, RAB31, RAB34, RAPGEFL1, RARRES2, RASSF5, RGMA, RGS22, RHCG, RND2, RPRM, SCGB3A1, SCRN1, SCUBE2, SERPINB1, SERPINB9, SFXN3, SLC16A13, SLC16A3, SLC16A5, SLC19A3, SLC26A4, SLC26A5, SLC35G2, SLC38A3, SLC43A3, SLC47A1, SLC4A11, SLC60A1, SLC7A4, SLCO4C1, SLFN11, SPART, SPMIP5, ST8SIA1, TEAD3, TF, TMEM106A, TMEM51, TNFRSF10C, TOR4A, TP73, TRIB2, TRIL, TULP1, UBXN10, UCHL1, USP44, VAMP5, WFDC2, ZNF655, ZNF660, ZSCAN20

Column: CTM2-15-e70488-s001.xlsx-BlCa-Specific_Hypermeth_Genes-gene
Genes (47): ARHGEF25, AURKC, C2CD4D, CBS, CD8A, CLIC6, COL26A1, CYP1B1, DDX43, DNALI1, DNMT3A, EPHX3, FAM228A, FOXG1, FOXI2, FSTL1, HBQ1, HIC1, HORMAD2, HOXA11, HOXA9, HOXC10, HOXC9, IFFO1, KLF11, MAB21L2, NEFH, NKAPL, NNAT, PAX3, PCDHA4, PCDHAC1, PER1, PIK3R5, PITX2, RAB37, RNF212, SOX14, SPAG6, SPON1, TCL1A, TLX3, TMEM204, TRPS1, TWIST1, ZDBF2, ZNF454

Column: CTM2-15-e70488-s001.xlsx-BlCa-Specific_Hypometh_Genes-gene
Genes (16): CALML3, CLDN4, DNAJA4, GPR39, HLCS, INPP5D, ITPRIPL2, KLHDC7A, KRT7, LAD1, MST1R, PTK6, SACK1C, SFMBT1, TRIM29, TSTD1

Column: CTM2-15-e70488-s001.xlsx-Shared_Hyper_Genes-Bladder; CTM2-15-e70488-s001.xlsx-Shared_Hyper_Genes-Prostate
Genes (8): BHMT2, CDO1, DMC1, HOXA7, MDFI, NKAPL, RSPH9, ZNF154
